Paper: PMC13754600 (part 4 of 10)
Gene lists read by software from the paper's tables and supplementary files (Rummagene). Names were converted to human gene symbols, whatever the organism studied; row order is not kept.

Column: 43587_2026_1247_MOESM4_ESM.xlsx-Markers_per_vascbed_all_tissues-Unnamed_113
Genes (1934): FGD5 SPRY1 EID1 ACTB ATP5PD VIPR1 MAF1 MEF2A SPCS1 KAT2B ADAMTS5 USP3 GATA2 FABP5 SLCO4A1 SSU72 CCNH COL15A1 PTPN1 ITPR1 ARHGAP29 SETD2 POMP NASP INPP1 RAB11FIP1 RHOB FOXJ3 SFTPA1 HSPD1 PIAS1 IGFBP7 ADAM15 NEK7 PRMT1 PLAT DLL4 ARIH1 MGLL EPB41L4A CARHSP1 AP3S1 HMGN1 RAB11B MYO1D ZEB2 PIK3C2B DKK3 FBXO31 SSBP3 ATP8B1 FNBP1L ANXA7 RAPH1 REEP3 ANXA4 CNTNAP3B CDC42BPA ARL4A RNPS1 XPNPEP2 DYRK1A SESN3 ENPP2 CCT3 CUX1 DPYSL3 SPTLC2 RNASE13 CHST11 ATF7IP SMAD7 PHACTR4 CDK14 S100A9 OPHN1 CCL2 COX7C RAD21 RASGRF2 UQCRQ SRPX2 GYPC WNK1 CDK2AP1 RHOJ RREB1 ZMIZ1 PGRMC2 FBXL7 RPN1 ANAPC16 RAMP3 PMP22 KIF1B ABCC4 TM4SF18 CEP350 UQCR10 SEMA6A SOX17 ZNHIT1 SAMD12 CYYR1 RNF213 GRB10 MGST3 UGP2 HMGN3 IL32 ITGB1BP1 COMMD1 ITGAV PCSK6 UVRAG SERBP1 ITFG1 GSE1 VAV3 EIF5 MCC GLIS3 FRYL BRAF DUSP1 PALMD RCSD1 SH3D19 LMO2 ALCAM TNFRSF1A STARD13 PPA2 LMBR1 PNP JUN SKAP2 CMTM8 NR2F1 HNRNPDL KATNBL1 MSN MYO6 ALOX5AP COX6B1 PREX2 SHE NKTR NOSIP PSMA7 KLF3 GPHN MPP7 CALCRL ATF6 PDPN MTUS1 DNASE1L3 STXBP6 PROS1 ATP5ME MLEC USP34 SULT1B1 UBA52 PIEZO2 RORA HSPG2 ZBTB20 VPS13D RCN1 TUBB4B SELENOP BTG2 GLG1 DDX21 PSMA1 TSPAN13 RAB11A PHIP GNAI2 DIAPH2 CCNY GAS6 RAPGEF2 CALU PLEC PCED1B ESD EEF2 GNB2 SERTAD1 LRBA PTK2 CPAMD8 NDUFAB1 SPRED2 NACA2 TLK1 REL SRPK2 PPP2R2A SFPQ BPTF PIM3 IGFBP2 NPTN RAD23A LGALS1 NFIC GNAQ PGK1 LYZ LEPR RNF149 MBOAT2 HEBP1 RBM6 TRAPPC1 GIPC2 LIMS2 GPATCH8 TACC1 TMEM219 KBTBD2 LHFPL6 ARHGAP18 L3MBTL4 EPS15 ATP1A1 PARVA STIM2 MRPS21 RPGR GNB4 ARHGDIB DLGAP4 CASK PLXND1 OLFM1 UACA ATP5MC2 PPIB S100A16 UFC1 HSPA5 S100A6 FAT4 SIVA1 SLK FAM171A1 PTPRA SYNE2 RELN PPARG PLPP3 YWHAZ PRCP CALD1 SEMA3G ENSA PIBF1 BIRC6 MCAM ZMYM2 STK3 NCOA7 ZNF423 IRAK3 COL8A1 SMAD9 POGZ TCEA1 SPPL2A PYURF TBC1D5 TMEM258 PLA1A DENND4A UNC13B CAPZA1 LTAP1 ATP5F1B HNRNPA3 MRPL33 FHL1 HNRNPM SLC6A4 DHRS3 CXCL2 TUBA1B COL18A1 OSMR TSPAN7 RFTN1 MYO10 NRP1 PTPRM RABGAP1 TBX2 PLEKHG1 APP NDUFB11 MLLT10 SLC44A2 PTPN14 RNF115 SAMD5 TAGLN2 ST6GALNAC3 FYN SF3B5 CNKSR3 TCF7L2 LAMA5 BRK1 LRP1 NCOA3 DUSP12 ETS1 B4GALT1 PFDN5 LUZP1 CLK1 IL4R ACTR2 COTL1 LDLRAD3 MYO1B FMNL2 CD63 MYO9B PDCD4 VAMP8 DKK2 ENTPD6 HNRNPA0 ADAMTS13 LGALS12 EMCN ARHGEF3 TSPO EMP2 IGF1 PAPSS2 SPOP PPP1R16B TBL1XR1 PHLDB1 HSPA8 CHD9 TNRC6C WDR70 LYST IER2 NDUFB7 ILF2 PTPN3 RAP1B EIF2S3 EVI5 LXN PRSS23 RBMS2 NCOA2 SLC25A52 TPI1 PDE8A AGO3 KDM6A IL18R1 SNRPF PNN RTRAF NBEAL1 CRIP2 NDEL1 NDUFAF3 FBXO11 SLC38A2 PGM5 MET CAPNS1 TGFBR3 EVA1C NEURL1B MBNL1 SAMD4A NDUFS5 C1QTNF1 NDRG1 NAPA WASF2 TMSB10 SNED1 CERS6 SSR2 ITGA5 MYADM COL4A2 BCL2L1 MRFAP1 ATP5F1A JAM3 LDLRAD4 NR2F2 ASS1 EFNA1 PKP4 ANKS1A COX7A1 ARPC2 LRRC1 TCIM SGK1 SSH1 SH3BGRL2 MID1 HSPH1 ARF6 FLT4 STON2 FKBP5 NLRP1 CBX3 HNRNPU FXYD5 MEIS2 SERPINB6 RERE SMARCC1 SSR4 S100A11 WSB1 OS9 NDUFB10 ZFP36 CLASP1 JUP SUN1 ICAM2 GSTK1 JCAD RIN2 PCM1 STX7 TBC1D22A HIF3A MAP1LC3B UHRF2 SLC25A51 SRSF10 RALGAPA1 NEDD4 ZNRF1 ECE1 DDIT4 CNN3 SSB APOLD1 ID1 GRB2 USP53 MAP2K5 FUS CCDC88A MAP4 VEGFA NFATC3 OAF PARD6G TSPAN5 VAMP5 CD151 TLE4 MAP3K11 ASAP1 CAPN2 KCNMB4 ARID1B MARK3 MAP3K1 TYROBP S1PR1 ANKRD10 EGR1 PLCB1 FBLN5 SIGIRR ARHGEF12 RAB27A CXCR4 CAMSAP2 EML1 TM9SF2 CSTB EBPL ATXN3 CDH23 PXN RUFY3 CTNNAL1 SLC44A1 PLCG2 PRKAG2 PAM SCARB1 NHSL1 PDZD2 CPE USP33 SLC38A1 COX7A2 RAPGEF3 ODF2L TIPE1 MAP3K3 ATP10D PTBP2 HIVEP3 ARID2 LRCH1 ATXN2 RSL1D1 TPM1 PROX1 PHF21A RAB6A NARF EPN2 ANXA3 TRPC4AP WWOX NUMB EHD2 PML TIE1 TGFB1 FGFR1OP2 VEZT ZMYND8 CEP85L SKIL ADAM19 NRG3 GADD45GIP1 TMCC1 ARFGEF1 BAX ATF4 PLCB4 PLS3 BAZ2B PLLP ERG CHD2 PPDPF ATP2B4 ADD3 CHCHD2 ARPC3 CCND3 CNOT8 BRI3 SIK3 ANP32B USP15 RASAL2 FAXDC2 RAMP2 SERPING1 CD46 HSP90AA1 PDLIM5 HNRNPK CFLAR CAVIN1 LMO7 DENND1A FOXC1 TIMP2 GRAMD1A PLSCR1 PTPRG FOXP2 GABARAP NPR3 AP2S1 NTN1 INPP5A ANKRD28 PRKAR1B NID1 WNT2B PKM PHKB BCAS3 PSMD8 MRPL20 FOXO3 GSN NFATC1 MRC1 ADAM10 EGFL7 ZFR COX6C FAM107B LIMCH1 PDCD6IP RNF144B CCDC68 OST4 ATP5PF TBC1D8 CASP4 SMYD3 ZDHHC14 TAOK1 ALG13 DECR1 RALGAPA2 TM6SF1 SNRK PCNX4 GALNT1 DEPP1 YWHAQ TOX2 UBE2E1 PLEKHA7 EPC1 FGD4 C19orf53 PCCA ARHGAP23 LAMA4 HNRNPF MORF4L1 ERC1 MAGI2 PALM THSD4 PAK4 NUAK1 TGFBR2 SEC14L1 COX7B INSR TRIM56 ITPR2 MECP2 GGT5 NPAS2 MYOF PCSK5 ANXA1 PCMTD1 ROCK2 RAPGEF4 SASH1 SNRPD2 VPS36 TNFRSF4 CYB5A ANO6 NTN4 EXOC6 NR4A1 PPFIBP1 ITSN2 TNPO1 SIPA1L2 SLC38A11 SAT1 ANKRD44 TUBA1A CEP112 TPM3 POLK TOP1 FBXL17 STX12 REV3L GSK3B STAG1 RWDD1 PTGIS ENG PLVAP LRRFIP1 CDKN1A GLUL SELENOK NFKB1 WDR1 MYCT1 KLHL5 RAB8B MCTP1 COX5A IL7 SLCO2B1 MTPN HMGB1 RB1CC1 SRSF11 ATP6V0B SHROOM4 LMCD1 ARGLU1 RALB TNFRSF10D PKIG ZBTB38 SH3BGRL3 ACER3 CYP1B1 ZNF385D SORBS2 COPA DENND5B ACBD6 SBF2 MAP4K5 KIAA1217 PPP2R5C NPDC1 DENND4C LRRC32 RASA1 SMG6 BABAM2 MAF ITGA1 TAF1D UBR3 DICER1 CACYBP BCAP31 SH2D3C ADGRL4 PTGDS PNRC1 TMED10 UBE2I CDC42EP3 SRSF9 PSIP1 FKBP2 KDR ACAP2 KTN1 CD58 FCHSD2 OXR1 SCP2 ELF1 GDI2 ATP5MG BTF3 NFAT5 NAMPT HSPB1 MYC NR3C2 NDUFA12 SNX2 ZNF521 SFTPA2 PIP4K2A ABHD17B TUSC3 STK17B ERRFI1 EIF5B GLO1 SELP UBE2E2 CRYBG3 APOD SDCBP2 TMEM204 TCP1 PIEZO1 GJA1 F2RL3 NFKBIA NPC2 CXCL12 BST2 ZC3H15 STMN1 SERF2 STK24 ADGRG1 CNOT2 UBL5 MRPL41 RSL24D1 SULF1 LAP3 KIAA1671 POLE4 ABLIM1 ALDH2 NDUFA1 EPHA4 PRELID1 RBBP6 B3GNT5 WWC2 HSP90B1 TCEAL4 CSRNP1 CDKAL1 RSPO3 ARL6IP5 HES1 KCTD12 CDC14A GALNT18 CSGALNACT1 MYO5C SLC11A1 XRN1 RFX3 TBC1D1 COMMD10 EPB41L2 CALM1 ROBO4 EIF3A CCT6A CHIC2 ZBTB16 CLU DPYD SRGN HMBOX1 DIP2B PCBP2 CHMP4B SP100 TXNIP APLP2 AHI1 HYAL2 N4BP2L2 KDM2A STARD9 ZNF652 EMP3 PPP3CC EGFR PLEKHA1 TIMP3 PRDX1 FDPS HLA-DRB5 DNAJA1 PHF20 LAMTOR4 IFNGR1 NME3 SNRPE MT1M PDGFC PAN3 RNF181 MGST2 DSTN PAK2 MPDZ SUMO2 C1QBP CD59 RABAC1 C1QB TTC28 PEPD TNRC6B ZNRF3 MDFIC ZSWIM6 FOXP1 TTC14 MT1E BBX SUSD6 GPM6A PDS5A YES1 MAPRE2 ARID5B CTSH TOMM7 MZT2B RAN PROCR HSP90AB1 PHC3 SPTBN1 FAM167B EIF3I NAP1L1 AHCTF1 PDE2A PLD1 MAP1LC3B2 SOS1 GRN PTTG1IP MTSS1 EIF3F PRKCE FHIT SOCS2 HK1 HIP1 PDE3B CHST15 ARPC5L UBE2J1 DNMBP ELN ASAH1 ZNF721 GABARAPL2 EIF3M SDCBP ATP5MC3 PON2 SH3RF3 SUMO1 HDGFL3 ABL2 DUT RNF145 CLASP2 PARD3 SMCHD1 FOXN3 LAMB2 CPEB4 AGAP1 RAP1A ANGPT2 SCMH1 NES FLI1 RBM26 SPEN CDK13 MAST4 GNG5 PTMS NPEPPS AFF3 U2SURP EPHX1 LDLR ST13 CAPZA2 TXNRD1 SKP1 UQCRB ELOB SNAP23 TIMP1 SEC62 HERPUD1 SELENOM UPP1 SARAF TFPI TANC1 ZFPM2 PDE4D RNASE12 TPST2 PDCD5 EPS8 RPN2 RHEB DYNLL1 MAN1A1 EXOC4 EIF3L EIF1 HEG1 SULF2 CCDC85B ARHGAP31 AKAP1 SH3BP5 PPP6R3 VPS35L GIMAP8 NNMT LDB2 TMOD3 TCN2 ANAPC11 GMFG STARD3 IFITM3 SLC9A9 ABI3BP AP2B1 GPIHBP1 TSPAN4 RRBP1 GPX3 NSMCE2 ISCU MRPL51 CARD8 ITGA6 SERPINE1 WDFY3 SPAG9 NHP2 ADIRF SEC31A PGF CBLB ANXA2 CDK17 NMD3 SRGAP1 EIF4A2 GMDS SLCO3A1 PLXNA2 CD47 GJC2 ELK3 RALA SNX25 VSIR SLC25A5 SEM1 ZEB1 MDM4 FLNA BRWD1 ATOX1 KLF7 EPAS1 ACVRL1 ATP1B3 EIF3E NLRP11 MBD5 FAM3C CRTC3 MGP COPS9 EXT1 MACF1 GADD45B VWA1 ENOSF1 MAFF NOP53 OSBPL9 CLIC4 PEA15 PICALM ARL15 HSBP1 VPS13B WWC3 ADD1 NDUFC1 SULT1E1 GJD3 MPRIP STOM RACK1 PGLS PSAP PSMB6 SF3B6 SLC12A2 C12orf57 CPQ PPP1R15A DST DPYSL2 VAPA OSBPL8 UTRN AFDN PALLD DAD1 YLPM1 PRKD2 IL6ST PACS1 RSU1 SHC1 ETS2 DNAJB11 GRAPL ROMO1 EIF3D RTN4 SCARB2 P4HB SDF4 ARAP3 SRGAP3 UBXN11 BCAM TXN CHPT1 RAB10 ASPH MAOA NENF EIF3H LRP5 TUBB6 PARK7 MFSD6 NSD3 LAMTOR1 CAMK2D CPM ARHGEF7 MYO9A DOCK6 COX5B RBPMS2 BTG1 APRT STK4 ZFAND5 RNF10 RABGAP1L EXOC6B DYNC1I2 PDZRN4 NLK TBX1 BCL6B FSCN1 SNX9 RBM8A MAML2 PPP1R12A PHLDB2 HIF1A SLC25A3 TMEM245 IFITM2 PACSIN2 TENT2 ARHGAP26 WLS REX1BD S100A10 PPP1R2 VMP1 PKD2 FKBP8 SYNCRIP DUSP11 ADM GNAS ZFP36L2 ZFAND6 NCALD FZD4 NEDD4L CAPZB FCER1G KHDRBS2 CLTA FLRT2 ATXN1 JAM2 HIPK2 PRICKLE2 BCL7C PDK4 SLC25A31 GATA6 SH3RF1 CD34 DOCK1 TRIOBP SPNS2 BMPR1B EMP1 FBLIM1 AFAP1L1 PITPNC1 CDH11 COP1 JMJD1C BTNL9 PCNX1 PLAGL1 MYO1E SERPINH1 ITM2B LTBP4 ABLIM3 TAOK3 THBD NDST1 CFAP20 ADAMTS1 SHANK3 NOS1 CFL1 ADAMTS12 TINAGL1 EIF3G RAB1B CD44 BCR ENO1 ST8SIA6 MPZL2 COX17 IPO11 SERINC5 AKAP13 GNS TANK USP48 FOSB LIMK2 TEK S100A4 GSTO1 UBB KLF2 TP53I11 FILIP1 GAS7 JTB SETBP1 KLF6 LSM7 PRKX BAG3 SLC22A23 ICAM1 CD52 SRSF2 PSMB5 GPX4 KMT2E APBB2 LAYN KAT6A NUCB1 USP47 OGA JUND TMEM165 PRMT2 FABP4 PCGF5 GLS2 FAM241A TCF4 WWTR1 BICD1 ATP13A3 MARCKS SYNE1 WWP1 HPGD PCBP1 PELI2 LGALS3 EHD4 SSBP2 MXD4 CYSTM1 COBLL1 ESYT2 CYB5R3 PITPNM2 EHBP1 SET SNU13 SELE PTPRB SNRPB LIFR PDE1C UBE2E3 POLR2L FNBP1 PRPF40A RBP7 IGFBP4 TSC22D1 NDUFB1 YBX3 NRG1 NAA38 ASRGL1 ST3GAL1 NRN1 SPATS2L MED13L UBE2K LAMC1 IFT43 PDCD6 KMT2C IRF1 ADAM17 FNDC3B ITGA3 ACTN1 TAGLN KPNB1 TNFSF10 AURKAIP1 MED13 STX8 SIK2 MYLK XPR1 EML4 NDUFB2 EEA1 BMX CPNE2 UBE2H CLDN5 SMAD2 CEBPB PSMB2 EFNB2 EDN1 CDH5 ADRB1 UGCG PUM2 ARID5A CLEC2B KLHL4 ARHGDIA JUNB C1QA UXT ITGA9 CREB5 NUPR1 TANC2 MAP3K2 ELOVL5 SNRNP70 HERC4 IVNS1ABP PA2G4 CREBBP SWAP70 IGFBP3 VPS13A IFI6 LARP4 PLCE1 CHD1 TMTC2 TUT4 SRPX CST3 LIMA1 COPE NOL7 CD93 AKAP9 TRMT9B UBR5 NT5C2 NSRP1 RGCC NUDT4 MON2 SVIL CORO1C EIF1AX PTGS1 TTC17 MGAT5 RBM3 LIMS1 NDRG4 TMOD1 MKLN1 ITGA10 ACACB FRY CDC37 TMEM179B ATP5F1C CEBPD LITAF SCAPER POSTN SRP14 LRMDA RBPMS KCTD3 CCDC50 RBMS3 VAT1 G3BP1 TM2D1 CMIP ZFHX3 EXPH5 IL13RA1 PUM1 NDUFA2 ADAMTS9 VOPP1 BNC2 SMURF2 FAF1 ITSN1 FRMD6 AKAP12 SEMA3D FCGRT YAP1 CNOT6L TMEM100 RICTOR RGS5 TMEM109 TBX3 DBI FAU PODXL KDELR1 MECOM MBNL2 FRMD4B TMED9 DYNC1H1 ZNF609 EFCAB14 RANBP1 CITED4 PLAC9 CELF1 HLA-B IFT25 SPPL3 ANKH UBC STOX2 ITGB1 PBX1 GBE1 MYL12A NOP10 NCOR1 TGM2 DLG2 SMAP2 LMAN1 ASAP2 PDS5B BMP2K CD36 ARF4 PPIA RNF19A STRN3 PRDX5 SMTN SPTAN1 PRKG1 FOXF1 MYRIP IL33 UQCRH LPAR6 GJA5 CD74 ID2 PABPC1 ABI1 HSD17B12 SLCO2A1 TPM4 SLC25A37 CTNNB1 SMARCA2 PIK3R3 GULP1 CLTC LATS2 THSD7A NOTCH1 PLIN2 MYLIP SNRPD1 EIF1B EFEMP1 VCAM1 RIMKLB ZNF148 RUNX1T1 BLCAP GRK5 PARP14 RHOA KLK10 MEIS1 CDH13 FCHO2 PIK3C2A PHACTR2 VTI1A FLT1 CNBP MEF2C ITPKB TM4SF1 REEP5 FOXO1 PPP3CA EHMT1 NEDD9 DOCK5 DNM3 HIBCH NR3C1 FNDC3A NDUFB4 TSC22D3 ARPC5 HDAC9 MORF4L2 PPM1D COX7A2L TSPAN9 PLSCR4 VIM NRP2 YBX1 TFF3 KIDINS220 CDC42SE2 CADPS2 CA4 CTSC GABARAPL1 SCNN1B QKI DLG1 AAK1 SAP18 ELMO1 LTBP1 DOCK11 GPCPD1 FBN1 TCF7L1 CSPP1 UBE2R2 CAP1 RBM17 GFOD1 ST6GAL1 LAMTOR5 USHBP1 ZNF706 MAP4K4 REXO2 GOLPH3 EBF1 TRPM7 COL4A1 LAMP1 DOCK9 FOSL2 ANKRD11 CTBP2 TNS1 NUCB2 PJA2 YPEL3 PKHD1L1 CHSY1 PCDH17 ANXA5 COLEC12 DAAM1 SLITRK5 ZFAND3 PLCXD3 EDNRB THRB TCEAL9 CAV1 LDHB LAPTM5 VWF ZMYM4 APPBP2 CCL21 TRIO CYTL1 RDX PREX1 RASIP1 SDC2 CIRBP SYNPO DACH1 SLC25A29 RASGEF1B IL7R ZDHHC17 RAB13 SNRPD3 CTSS IGF1R HDAC8 RAD51B CTSZ TSPAN15 RAPGEF5 DDX3X ATP5F1E CEMIP2 NUCLEOLIN HADHA GSTP1 ITGB4 SPARC FUNDC2 CTTNBP2NL TUFM BHLHE40 SHISA5 CPNE8 HES4 MCF2L MSRB3 SELENOW ADGRL2 RAPGEF1 IL15RA MLLT1 HECW2 XAF1 DLC1 PDE7B AFF1 HERC1 DEK CLIP1 KHDRBS1 TRMT112 OGT MMRN1 GNG11 DNAJC1 STAU2 PLK2 SEC61B XKR6 UBR2 MYDGF DAPK1 BEX3 RNF7 VPS13C PLPP1 NFKBIZ PAFAH1B1 PTBP1 HSPA4 CCSER2 FRMD4A ARHGAP6 CALR EDA VCL ERP29 FIS1 CELF2 GUK1 NACA MGAT4A ALDOA COX4I1 NFIA PFN1 DNAJB1 MYL6 ERBIN FAM177A1 MAP3K5 MARCKSL1 DYNLRB1 EFNA5 SCAND1 CREM PDE1A ZNF331 LCP1 PALD1 KRTCAP2 TSPAN14 HEY1 EIF4B PRX HPCAL1 AUTS2 ATF3 SOCS3 EPHB4 SORBS1 GAPDH PIR CLEC14A SEC11A PFDN2 RNASE11 ENY2 SENP6 SF3B2 ARFGEF2 WASHC4 TMEM230 TLL1 ATP6V1F MYH9 SMAD1 IMMP2L ATG7 KLHL2 FAM107A TCF12 PDLIM1 DUSP23 KRT10 SEMA6B TMTC1 FN1 PFDN1 NCOA1 LPP UBXN1 DNAJB4 CARMIL1 KLF9 SNRPG SNCG FEZ2 YWHAB GNG12 FCN3 RGS3 PLXDC2 SMAD6 PHLDA1 RAB14 GLUD1 SERPINB1 C1orf21 YWHAH PPP1CB ACKR1 VAMP3 CYTH1 HNRNPAB TMEM50A PRDX6 LYN RASGRP3 BCAR3 SEMA3A NAV1 HIPK3 TMEM135 TEAD1 MAP3K8 CD55 NR5A2 SERP1 DYM IFI16 ESAM SYPL1 FARS2 TMA7 NF1 NFIB GNA14 GLS CTNND1 LY96 ACYP2 EDF1 KALRN ZMYND11 IL1R1 SOX4 LMNA SERPINE2 BMPR2 RBPJ PDIA6 TOMM20 ABCB1 HINT1 ATP5F1D TLE1 FNIP2 APOL3 PELI1 RNF38 RNASE1 LYVE1 MYCBP2 CYP2E1 MGMT METAP2 RIPOR1 CAVIN2 VGLL4 OSBPL1A ERH TRIR TFPI2 IKBKB MICAL3 RBMS1 EVI2B RAB1A FLNB DYSF CCNI HRH1 COMMD6 DGKH ADGRF5 CHCHD3 PARD3B DIP2C SSH2 BSG KLF4 RHOC GTF2I MAP3K13 SPIDR PPP1R21 PTMA ITCH FER RB1 ELOC AP1S2 RNF13 CYBA ART4 NPM1 SOD1 BTBD9 AHNAK NCKAP1 ADGRG6 POLR1D RAI14 TMEM87B CD109 INPP4B CAMTA1 PEAK1 NECTIN2 ZNF638 ARF5 ETV6 ATOH8 SPARCL1 B3GALNT1 PEBP1 ACTG1 FOS AFAP1 TSHZ2 SENP7 TSPAN12 PTPRE MMRN2 PDE10A BANF1 SLC2A3 ANO2 CCT4 SEC61G TPD52L1 ZFP36L1 GIMAP4 BACE2 PXDN MRPL52 ATP11A S100A13 CPD CAV2 EIF4G3 KIF13A ROCK1 SNX3 PRPF38B HMGN2 ENTPD1 CD9 SLIRP CCNI2 PPA1 BZW1 ATP2B1 SRSF7

Column: 43587_2026_1247_MOESM4_ESM.xlsx-Markers_per_vascbed_all_tissues-Unnamed_121
Genes (1295): AGAP1 RB1CC1 GSTK1 ITGB1BP1 TSPO PLCB1 NOSIP ERBIN DAAM1 CSTB SERPINE2 HSP90AA1 GABARAPL2 APP PPDPF ELOC SHANK3 GLUL NME3 ADD1 HINT1 ST6GAL1 PKHD1L1 PHACTR2 BTF3 STON2 SERINC5 PRCP SNRPD2 S100A6 TNFSF10 PLA1A ASAP1 BTG2 MICAL3 FNBP1 CCSER2 CD58 WSB1 PDK4 REX1BD FNDC3A RBM17 SELENOM B3GNT5 HSPD1 SLC38A1 SPARC PPIA KIAA1671 NDUFB2 ZNF521 SNRPD3 CASP4 FAT4 NPEPPS NCOA7 TUSC3 TIMP3 SEM1 COX4I1 COMMD1 ATP5PF TPM4 TMA7 LAMC1 KRTCAP2 DPYSL3 PCNX1 PDE1A LIMA1 LAMP1 NENF EPS15 ANO2 BST2 LAMTOR1 TSPAN7 NDUFB1 AAK1 FAU FAM171A1 SCARB1 YES1 WNK1 ASRGL1 PFDN5 ADGRF5 CD74 NFKBIZ ADM MSRB3 DOCK1 GNA14 RGCC ALDOA SPTBN1 GPM6A DENND4A EFCAB14 HSPA4 SEMA3G ATP13A3 HSP90B1 FAM107A FNDC3B PDPN POSTN PRDX1 DOCK6 KBTBD2 UQCR10 SEC11A DECR1 ANAPC11 NUMB CNN3 KDR BAX ATXN3 ATP5PD ARL15 DLC1 PSMB6 ANKRD44 TCEAL4 CCDC50 TPM3 CRIP2 CREBBP SSBP2 DEK ZBTB38 EXOC4 SH2D3C ACKR1 WWTR1 BABAM2 ATF6 NDUFS5 MGAT4A DNAJC1 POMP LSM7 RAD21 COX6B1 TOMM7 UBXN11 APBB2 HMGN2 HSPB1 TANC1 OS9 PTMS MPP7 GLS CALR MARCKS SNED1 CDC37 PGF ISCU TOX2 TMEM179B LHFPL6 HSP90AB1 TBX1 CCL21 CAV2 RAMP3 ABLIM3 RASAL2 IL7R ANXA5 LAPTM5 CLEC14A SLC38A2 MYDGF NR4A1 PLVAP HADHA PARD6G PITPNC1 MMRN1 TGFBR2 NARF ROBO4 PPM1D TSC22D3 SASH1 CUX1 PSMB5 COX6C BMX GRB10 CDKN1A CNOT6L NDUFB11 NNMT VSIR LAP3 DICER1 RPN2 RFX3 MYOF ST6GALNAC3 DEPP1 UBE2J1 HNRNPAB PPP1R12A PPP1R15A PIK3C2B RAPGEF1 FXYD5 KLF4 ALDH2 MAML2 HEY1 ITGB1 LRMDA PCMTD1 PPP1R2 SYPL1 SERPINB1 MAF RNF144B SF3B6 CNBP NEK7 DYSF TRIR ARHGAP31 PTPRM MT1E IL15RA LPAR6 ATP6V0B CNKSR3 S1PR1 PCDH17 PRKX ANAPC16 PLEKHG1 UQCRQ SYNE1 ITPR2 RBMS2 EFNA1 PIEZO2 ABHD17B FDPS ANP32B TBX3 TIMP1 ZSWIM6 PDLIM5 FN1 RNF181 SOS1 ADGRL2 EIF3F RIPOR1 ZEB1 MRPL33 PODXL SFPQ JAK1 JUND FOXP1 TPI1 GNG11 SOD1 MED13L C1orf21 COL4A1 HK1 SDF4 FIS1 NDUFB4 AP2S1 ITGA6 PLPP1 PON2 EHD2 SOCS3 RAPGEF3 ZMIZ1 KTN1 ICAM1 STAG1 FAM167B CA4 EIF1B NAPA DKK2 PEPD SEMA6A ITPR1 CNOT8 UBR3 UVRAG UBE2E2 SNU13 FBLIM1 SOX4 VCL UBA52 FUNDC2 PRDX5 PRMT2 PSMB2 AURKAIP1 IL1R1 GDI2 PIP4K2A STK4 MBNL2 BRK1 RAB11A CD59 TBL1XR1 HMBOX1 MLLT10 TCEA1 SELP ARHGEF3 SLC25A5 ANGPT2 PPFIBP1 TAOK1 SEMA6B ARHGAP6 ARHGAP26 CD34 SNAP23 FBLN5 ID1 SNCG RAB1B CLDN5 ZNF706 SELENOP ZNHIT1 YPEL3 SRSF11 MTUS1 TNRC6B NUCB1 LDLR TINAGL1 SH3BP5 ADIRF RAB14 RAP1A RPGR PLSCR4 TEK TIE1 EID1 LAMB2 BICD1 TOP1 QKI FRYL DACH1 STX8 SLC25A3 HMGN3 RB1 RWDD1 NR2F1 FLT1 P4HB TFPI GJD3 GMDS RGS3 MSN BTG1 HMGB1 HERPUD1 CADPS2 FLNA MAFF DST MYO10 TAX1BP1 FKBP5 RTN4 FABP4 PLS3 CAPZA2 BTNL9 SERF2 YWHAH KDELR1 GSTP1 SDCBP ZFP36L2 AHNAK TLE1 MYO6 HSPG2 SERPINE1 COX5B BIRC6 HPGD HSPH1 SMCHD1 ACTG1 APPBP2 ADAM17 NDUFA1 GJA1 WLS SLC25A31 UQCRH EBF1 CDK17 AFDN KCNMB4 SGK1 OST4 CLIP1 MKLN1 SMTN PROX1 SPRY1 GNB4 SMAD6 TMEM50A SAP18 MYCBP2 IFT25 EVI5 EBPL PTMA ADAMTS9 SENP6 NOS1 TCF12 ACACB ZDHHC14 PTPRG FBXO11 MMRN2 SOCS2 ATF4 SLC9A9 STOX2 CCNY ZFPM2 HNRNPA0 RALB ZBTB20 CAVIN1 BAG3 SRPX VPS13B UBC SYNE2 NPTN PEAK1 EFNB2 CLU CCDC85B PIM3 GIPC2 ESYT2 EXOC6B LRBA LRCH1 KLF7 SCP2 FAF1 PHKB VAV3 SESN3 SORBS2 PGM5 PLEC HECW2 KLF6 NAMPT CXCL2 COX5A ESAM NKTR STX7 GLIS3 DNASE1L3 RBMS3 YWHAQ C12orf57 RALGAPA2 RBMS1 MEF2C GATA6 CPNE2 TIMP2 MRPL52 RAMP2 GPHN CD46 TCF7L2 FNBP1L EIF3I ATP1A1 CCT4 PCSK5 SCAPER IFNGR1 SRSF7 MAP4 SMYD3 NES SBF2 NCOA1 UACA CHSY1 PRSS23 SH3RF1 ARHGAP29 SSR2 IMMP2L FYN COL8A1 CPAMD8 SSU72 TRMT112 LMBR1 LIMS1 SHROOM4 CHIC2 LRRC1 FSCN1 CYB5A NR3C1 MYO1D LYVE1 TMED9 SPARCL1 RHOC PDE4D MBD5 DAPK1 PLXDC2 PREX2 EPN2 ZFP36L1 RAD23A NCOA3 NOL7 ATOX1 RAB11B SEC61B COL18A1 JUP ZBTB16 LIMK2 PECAM1 RORA SPCS1 GNG12 BCL7C COL4A2 STX12 MYL6 LIMCH1 TMEM245 GPX3 NF1 KIAA1217 PLCG2 BMPR2 MAP4K5 WDR1 STARD13 SF3B5 IL7 NAV1 FER UBE2E3 C19orf53 HIPK2 CCT6A BZW1 DUSP23 NFIA ZNF331 SNX3 SRP14 DSTN EMP2 FCN3 PKP4 TMEM204 NOP10 WDFY3 EGFL7 CD36 CD151 RUNX1T1 BSG ROMO1 SEMA3D APOLD1 APOD PKM TGM2 ACER3 FNIP2 PRKCE PRELID1 CD55 MEIS1 LGALS3 EMCN BANF1 PLSCR1 PA2G4 DNAJA1 VPS13C EVI2B ENPP2 PPP6R3 VAT1 ARID5B PLD1 NTN1 PRMT1 LAMA5 FAM107B PEBP1 PAK2 CHD9 APLP2 ELK3 GNG5 ERH SVIL DUSP11 AKAP13 SIVA1 NBEAL1 FBXL7 PALLD SERBP1 FERMT2 MLEC MEF2A LAMTOR4 TXN VIPR1 DLG1 RAPGEF4 ADAM15 MCAM ENOSF1 AUTS2 ERG NPC2 CREM RAPGEF2 EPAS1 GPIHBP1 SAMD12 SET TBC1D5 EVA1C MYO1B S100A10 SCAND1 CCL2 REEP3 NEDD9 TIPE1 PEA15 VPS35L TM4SF1 SRPK2 PSIP1 NRN1 RNF145 RHOJ ETS1 CDH5 IPO11 PTGIS RASGRP3 CALM1 ARL4A TGFB1 SLC2A3 GFOD1 RAB13 DDX21 CAPZB LPP FZD4 GRK5 ROCK2 MRPL51 GALNT18 HSPA8 PABPC1 PCCA PDE10A ABLIM1 SRSF9 CSRNP1 TUFM EPB41L2 RBM6 VEGFA SH3BGRL3 CYSTM1 SYNPO ABCC4 CFLAR TCF7L1 BMP2K HSPA5 NUCLEOLIN CD9 MEIS2 TSPAN12 MYO9A ANKS1A LUZP1 PPP3CA XPR1 MARK3 SORBS1 RDX PALD1 IL32 MRFAP1 TUBB6 YWHAB VGLL4 ZNF652 LAMA4 CAVIN2 PUM2 MYO1E ITPKB FRMD6 ATP5MG RAPGEF5 TPM1 TSHZ2 GSK3B CPNE8 GNAQ LDB2 PDCD6 LAMTOR5 CNTNAP3B TSPAN14 CBX3 OSMR CCNH GNB2 COX7B LTBP1 TSPAN5 TCEAL9 NUAK1 SMURF2 EEA1 UBE2I ECE1 SLC44A2 BPTF TM9SF2 SERP1 FLNB PLK2 ATP1B3 FOSB EFEMP1 CDK2AP1 THSD7A BCAP31 PSMD8 RIMKLB CEBPD RHOA IGFBP4 ICAM2 ATP5F1D FAM241A ABL2 TMEM100 PDE7B MGP ADD3 MORF4L1 IFI6 TAGLN2 TGFBR3 PGRMC2 CST3 SEC61G PALMD PCBP1 RNASE11 DNAJB4 PHLDA1 PROS1 STOM USP47 NDUFA2 LRP1 PDS5B SP100 THBD MYL12A MARCKSL1 MAP1LC3B RELN ACTN1 ANXA2 CYTL1 PBX1 EIF4G3 HIPK3 YBX1 ITSN2 PTPRE KALRN TACC1 GJA5 SLC6A4 KRT10 TLL1 IL6ST ENO1 ATP5MC2 PLLP HPCAL1 BCAM PRKD2 EDN1 CHCHD2 MGST3 CTNNAL1 EEF2 MRPS21 KAT6A UBB EIF3E DAD1 CTBP2 ELMO1 SIGIRR UGP2 DDIT4 GABARAP ATP5F1C PIEZO1 WASF2 MYADM ARID1B SIK3 LEPR EPB41L4A CHST15 ZFP36 ARHGEF12 HIF1A FOXO1 GADD45B SAT1 CARHSP1 DUT CLK1 INSR ATP5ME COPE CEP112 GNS SLC25A51 EXT1 TUBB4B ANO6 TMEM109 PLPP3 TMEM165 DNAJB1 CAV1 NASP PTPN14 MGST2 TMEM219 ATP11A PRX CALCRL FABP5 PROCR PIAS1 MGLL KLF2 SHISA5 MT1M PNRC1 EIF3L PAN3 PDZD2 SHE DUSP1 ELOVL5 UNC13B FCHSD2 USP15 HERC1 RAI14 IL18R1 MACF1 PTPRB TP53I11 TMTC1 TUBA1A PPP2R5C RALA EIF4A2 SELENOW ACVRL1 DPYD PFDN1 WWOX CHMP4B ZFAND5 GSN CEMIP2 SETBP1 REV3L EXOC6 KLHL5 TM6SF1 ERP29 PAPSS2 IGF1R SWAP70 BHLHE40 ID2 SKP1 RTRAF RASGEF1B RASIP1 LMAN1 TEAD1 LYST CACYBP PLCB4 CREB5 VAMP3 EMP1 CD63 HLA-B TOMM20 PHF20 RBM8A COX7A2 SNRK GGT5 NFIB TCF4 PHLDB2 DLL4 DLG2 RNF115 ODF2L TFPI2 PPIB IKBKB SERTAD1 XAF1 NOTCH1 AFF3 AFAP1L1 SRGN EIF4B LIFR RBBP6 SLCO2A1 FRY RAB1A STRN3 MYLIP PRKAG2 EDF1 VIM SLC22A23 IVNS1ABP PPP1R21 SULF2 CD109 COX7C VAMP5 FLT4 ITGAV ADAM10 CXCR4 WNT2B CDKAL1 HMGN1 LMCD1 JAM2 IL33 MAST4 JUNB CSGALNACT1 RBPMS NLRP1 IGFBP3 PLXNA2 SPPL3 EIF3H NDUFB10 RNASE1 PDIA6 BBX DOCK5 ASAP2 ARHGDIA SSR4 JUN POLR1D GLG1 MDFIC PYURF PELI1 REEP5 SKAP2 PREX1 OSBPL1A LMNA GTF2I TANC2 ETS2 NHSL1 UBXN1 PACSIN2 ADGRG6 ARF5 AFF1 SERPINH1 ARPC3 PRICKLE2 FOS NDRG4 EGR1 PGLS CMIP PDE2A IGFBP2 IL4R PRKCH ADAMTS1 RABAC1 SPEN PPA1 EPS8 NPDC1 NPM1 ATP6V1F CALD1 ITGA1 SEC62 MRPL41 MCTP1 UQCRB COLEC12 VWA1 GIMAP4 TMED10 HEG1 ARGLU1 AKAP9 LYN DGKH VPS29 LXN PPP2R2A CDC42BPA FOXN3 ENG FMNL2 ENY2 PARK7 JTB PFDN2 CEP85L EIF3G CAPNS1 COX17 SLCO2B1 DIAPH2 LGALS1 PRKG1 PLXND1 ABI3BP TMEM258 LIMS2 RBM3 CFAP20 RNF19A NDST1 TTC28 JCAD COMMD6 GIMAP8 EFNA5 COX7A1 DYNLRB1 ST8SIA6 EIF1 UBL5 SNX2 CLTA RAN CXCL12 PARD3B CFL1 SLCO4A1 YBX3 RRBP1 FHL1 NDUFAB1 KHDRBS1 NAA38 ARHGDIB CITED4 NR2F2 DBI ENTPD1 PHIP CD47 CD93 FKBP8 MAP4K4 CYYR1 BACE2 TFF3 KCTD12 SUMO2 SEC14L1 NDUFB7 CLEC2B RNF7 NOP53 GAS7 MZT2B BCL6B IGFBP7 FKBP2 EPC1 SEMA3A UFC1 RABGAP1 CCNI OAF PDCD4 BCAS3 SUMO1 HSD17B12 VWF RABGAP1L TRAPPC1 TNFRSF4 PCBP2 ATF3 NRP2 STARD3 NDRG1 LTBP4 ATP5F1E GAPDH NUPR1 UTRN GNAS TCP1 MAN1A1 SMAD7 HDGFL3 TNFRSF10D CYB5R3 MAP3K11 SRPX2 NFIC S100A16 SF3B2 EHD4 MCC MAP3K1 HSBP1 ATP5F1B FGD4 NDUFAF3 CDC42EP3 PLAT ITM2B CCND3 JMJD1C SERPINB6 HES4 PXDN ZNF385D MGMT TM4SF18 NFKBIA TSPAN9 RIN2 PFN1 THSD4 RHOB LRRC32 FLRT2 POLR2L ARID5A ADGRL4 BRAF TSC22D1 NFAT5 APRT LTAP1 DYNLL1 RACK1 ITGA5 TRIOBP CPE ADAMTS5 FRMD4B MECOM INPP1 ACTB BAZ2B CTNND1 BCR REXO2 PARP14 SENP7 HRH1 AKAP12 SH3D19 NPR3 COPS9 NRP1 PIK3R3 NACA MLLT1 STXBP6 ERC1 CAMTA1 STMN1 HIF3A FAM177A1 ARHGAP18 SSH2 GNAI2 GMFG ADGRG1 SMAD1 ST13 TNFRSF1A PPARG TRIO SNRNP70 GYPC CTTNBP2NL UGCG ITGA9 GPX4 NDUFC1 PCSK6 ARIH1 TMEM230 FCGRT PRDX6 MORF4L2 IL13RA1 TTC17 AP1S2 CMTM8 EPHX1 IER2 ELOB DOCK9 BEX3 PTBP1 MRC1 SOX17 SPIDR
